Paper: PMC5004061
Source: Rummagene, which extracts columns of genes from supplementary tables. Genes are given as human symbols even where the study used another organism, and not in the table's order.

Column: JDD2016-9024173.nxml--Batch_code
Caption: thickness, weight, and drug content of prepared porous osmotic pump tablets are shown in **Table 7**  Physiochemical parameters of factorial batchesF1F2F3F4F5F6F7F8F9F10F11F12
Genes (10): ATP5PF, F10, F11, F12, F2, F3, F5, F7, F8, F9
